Gene lists read by software from the paper's tables and supplementary files (Rummagene). Names were converted to human gene symbols, whatever the organism studied; row order is not kept.

Genes (430): CNN2, ARHGAP1, TALDO1, GSS, RPS12, UBE2I, ANXA4, STIP1, GAMT, CBFB, NUTF2, ETFA, PSMA3, MTAP, RAB6A, FTL, HAGH, XPO1, UCHL3, PSMB4, PSMB6, LDHB, BLVRB, SOS1, RNH1, HINT1, VPS29, UCHL1, EPRS1, PSMA2, HSP90AA1, RPS3A, COPS5, RGS10, HMOX1, VCP, SEC23A, RPSA, GSTM2, KPNB1, XRCC6, PPP2R1A, RRM2B, P4HB, RPS27A, TOLLIP, IDE, CNDP2, IDH1, BAX, WARS1, GNPNAT1, HDGF, BIN1, PEBP1, AKR1B1, PRMT5, FKBP4, PYGL, PSMB7, ANXA2, CBR1, UBA2, YWHAZ, PPP3CA, CRKL, GFUS, PPIA, FKBP3, APRT, FSCN1, LXN, PKM, PSMA1, SRI, PRDX5, NUB1, IMPDH2, MIF, PSMB8, SH3BGRL3, RHOA, VPS33A, AHCY, CETN2, RPS24, HDLBP, VPS35, ELOC, ACLY, HPRT1, CTSA, ACAT2, MAT2B, PFN2, PCMT1, RUVBL2, PCNA, EEA1, COBLL1, GSR, DPYSL3, TPP1, VASP, CSNK2B, PTPN23, XPO5, LTA4H, AIMP1, ENO2, TPI1, PFN1, HADH, PRDX6, ATXN3, GBP1, ELOB, AP2B1, CRYAB, MAT2A, RPS17, ANXA5, MSN, PNPO, UBE2L6, TSNAX, EZR, AGA, TXNDC17, EIF4E, ADRM1, SNRPE, NAMPT, NANS, ALDH1A1, CASP3, SSB, SUMF2, CTSK, AP1B1, BRK1, CYFIP1, CFL1, UBE2K, ADH5, PAFAH1B2, APPL2, HARS1, RAP1B, GTF2A1, PSMC5, NQO1, NCK1, PHYHD1, UBA3, ALDOC, KIF5B, U2AF2, CUL4A, PPIL3, STAM2, GNPDA1, ETFB, SORD, CMPK1, CAPG, AASDHPPT, PALLD, VTA1, SERPINB2, CST3, HK1, RACK1, DBNL, PPIL1, RHOC, XRCC5, SRSF7, PPP1CA, VPS26A, BPGM, ACBD6, PPP3R1, TXN, FARSB, RPS29, HSPA8, ANXA6, NSFL1C, PSMA7, IKBKB, GSTM3, ILK, FLNC, FADD, MYLK, FTH1, PHPT1, RPS19, KHSRP, NME1, TPT1, YWHAQ, SORBS3, SERPINB5, APIP, CUL1, CELF1, ARF6, AKR7A2, ACP1, TXNL1, CAND1, GSTO1, PSMB2, RAD23A, PDIA3, PRDX1, NUDT5, LGALS1, PEPD, GSTP1, ENO1, PDXK, ALDH7A1, SNX1, RUVBL1, RANBP1, PSPH, CAT, PPIH, PTPA, AHSA1, TUBAL3, HDHD2, RRM1, DDB1, HNRNPA1, ESD, PARP1, STAT1, YWHAE, PGM1, DRAP1, LYPLA1, FARSA, CRK, RPS6, AKR1A1, RPS4Y1, RPS18, DPP3, METAP2, VCL, ETF1, RAB7A, ABHD14B, PTGES3, MTHFD1, MAPK14, IDH2, AP1S1, RPS15A, SEC14L2, SAE1, PAPSS1, CSNK2A2, TXNDC12, FGF2, USP15, SKP1, RPS11, ALAD, DGKA, POLR2H, BDH2, TGM2, BSG, GAPDH, RPS15, RPS21, NCKAP1, DHFR, SEC13, NEK7, THUMPD1, S100A11, NAGK, HMOX2, THBS1, XPNPEP1, ASL, SRPRA, HNRNPH2, SNRPD3, RPS28, YARS1, TCEA1, S100A4, RAC1, PIN1, CLIC4, HSPA5, PSMB1, PSAP, BID, GALE, FKBP2, GLO1, EEF1B2, DIABLO, CTSB, ADPRS, ADK, GRK2, PPM1A, MYL6B, ATIC, POLR2E, PRKAG1, FKBP1A, RPS2, CLIC1, S100A6, FTO, TUBA1B, LYPLA2, UGDH, AP1M1, UBE2N, NUCLEOLIN, GPX4, S100A10, YWHAG, PXN, ARF4, STK24, RAD23B, NT5C, COPS3, HEXB, PSMB5, ENOPH1, SRSF1, SEC22B, COTL1, CDK6, PSMA6, UAP1, PELO, RTF1, PSMA5, ANP32B, RANBP3, PGK1, ALDOA, GPI, FLNB, PRTFDC1, NPM1, TKT, UROD, PAFAH1B1, LDHA, CDC37, CKB, RAE1, GOT1, HLA-A, SNRPD2, PFKP, UMPS, CBS, PSMD10, ITGB1, PTPN11, PDCD5, BCAT1, SBDS, ANPEP, RPS14, MAPK1, DLD, HNRNPA2B1, EIF5, DDT, TNPO1, RPS4X, GRB2, HMGB1, PDLIM5, RAN, VTI1B, CRABP2, FNTA, AKT1, CAB39, SLC2A1, GLUD1, OLA1, PYCARD, FABP5, DUT, AP2S1, UPF1, SNX12, TAGLN2, EHD1, PSMB3, AP2M1, AP2A2, DBI, TBCC, UBL7, PSMA4, PNP, TUBB3, GBE1, SNF8, RPS3, POLR2B, GSN, MASP1, H4C1, AKT2, CTSL, SHMT2, PRKRA, PLS3, PGAM1
Column: pnas.1819851116.sd03.xlsx-SASA-Gene_Names

Genes (943): CASP3, RABGEF1, DDB1, PPIA, EIF3E, LXN, FLNC, SNRNP70, STK10, CTSL, ANP32B, PFN2, NUDT9, PSMC2, CCS, RPL19, MTHFD1, TGM2, PYGL, PRNP, PNP, RPL5, ENO3, UBA1, TRIP13, RPS18, PSMD11, OPTN, TPT1, PSMB2, EHD1, RPS6KA3, TRIM28, ADI1, SF3B6, MACF1, CSK, RPL23A, COPS3, DIABLO, TNC, PGAM1, PPP1R12A, ITGB1, TPP1, GLRX3, PLEC, HSPBP1, NEK9, PARP1, ASMTL, IRF3, VPS35, CAT, UCHL3, HMOX1, ACP1, PARK7, ASPH, NAGA, ADSL, RBBP7, ARHGEF1, HSPA9, NQO1, RAB1A, USO1, MYO9B, FN1, HSPA5, S100A16, DSP, HSPB1, POLR2E, TPMT, MIF, RPS3A, CDK6, PRDX5, CRK, RRAS2, PSMB3, RPL4, CDC37, CBR3, ACBD3, PDE6D, SH3BGRL3, H4C1, UGDH, PCBP2, TBCA, FKBP3, QDPR, ANPEP, LSM7, DVL2, STK3, MAP1LC3A, TIAL1, TOLLIP, GNPDA1, AKR7A2, SEC22B, RPL23, TMED2, AIMP1, TXNRD1, KIF3B, PIN1, SYCP3, MAPK1, PGD, GAPDH, TIPRL, DDAH1, CUL4A, MAP3K20, COPS6, UROD, SRSF7, PDLIM1, HNRNPC, IFI16, GSN, RANBP3, MYL6B, RELA, MPST, DHFR, BLVRA, ERAP1, RHEB, AGA, HNRNPH1, TBC1D7, AK1, ME2, RPS12, DTD1, CRYL1, FKBP4, PSMA4, AP1S1, PELO, FNTA, FTH1, ERO1A, DTYMK, HEXA, ABHD14B, PXN, CTSB, SYNCRIP, VCL, CYB5R3, CNN2, PTPN11, DOHH, ERP44, GNE, ENO2, HSP90B1, USP5, PSMC6, TXNDC5, DCP1A, RPL22, LASP1, RAB3B, RPL31, NUMBL, RIPK1, MTMR1, CUL1, XPNPEP1, PIK3C3, EIF3M, SNX12, METAP1, PTGR1, PCMT1, DAZAP1, RAB1B, HNRNPF, FAP, RPL21, VAPA, DDT, CYFIP1, PSMA1, EIF5, AIMP2, RAD23B, RPS19, NANS, GRK2, NUB1, NPC2, RAB35, PRTFDC1, CAB39, RPS27A, HSD17B10, PPM1A, AKR1A1, USP14, EIF3B, SHMT2, RHOC, TXNL1, RAB5A, DARS1, PSMD10, PTPA, ALDH1A1, VPS4B, FERMT2, CASP6, LGALS1, FLNB, DHX9, ARL1, NME1, STAT1, RPS21, PRPF19, PDCD4, SRSF2, HPRT1, RPL30, UBL7, CETN2, ITPA, RGS10, ETF1, RPS28, PSMA5, HNRNPL, IGF2BP2, SETD7, PHKG2, PRKG1, RPL27, HDHD2, FKBP8, MYH9, HDAC2, RPS17, MYLK, HSPA2, DBI, DGKA, DCXR, RAP1B, ELOB, CLTC, EZR, PLS3, WARS1, BCAP31, CTSA, NCK1, DNM1L, ENOPH1, PSMD6, SFPQ, ANXA6, SLC2A1, RPL32, ARIH1, PPP2R5C, NT5E, FKBP14, PEPD, CTNNB1, UBE2L6, APPL1, CAPNS1, HK1, UBE2I, ERP29, CTDP1, RAB2A, APPL2, AKT2, PAK1, GLUL, OLA1, DBNL, PDCD6IP, DYNLL1, TBL1XR1, COPS4, RPS11, PDIA4, G3BP2, EEFSEC, CAND1, EPS15, RPL24, MYH10, MYO1C, ETFA, COMT, ATG12, PHYHD1, PPP2R2A, PDXK, NUDT21, OAT, ESD, CAMK2D, SMS, ENO1, TATDN1, RPL3, GALT, IKBKB, APRT, SEC13, ADK, FDPS, SNRPA, ALAD, ANTXR1, RPA1, RBM8A, APIP, GBE1, LSM3, ACADVL, RPS14, ANXA5, PYGB, THOP1, RPS4Y1, THBS1, CTNND1, GOT2, CLINT1, SND1, ELOC, UBL5, PNPO, DCTD, ALDH18A1, ARF6, RP2, NUP98, SF3A1, FSCN1, PSPH, GTF2F1, HNRNPA1, GLB1, CYCS, PTPN23, EIF4G1, HDDC2, PRPSAP2, DYNLRB1, NNMT, BAX, HNRNPA2B1, PSMB6, AK3, CST3, HSP90AB1, GAMT, PFN1, PRKACA, PTGIS, GRHPR, SOS1, MRE11, WNK1, SNF8, PREP, RBM12, CRYAB, UAP1, NFKB1, AP1B1, PTGES3, ERH, CPSF6, GSS, HUWE1, ROCK1, PFKM, ACTN1, RPL8, MAPK3, SNX33, RAB5C, YWHAZ, ARF4, SRP54, MAT2B, PSAP, DDX1, EIF4G2, SAE1, CTSC, OGA, TUBA1B, DDX6, OTUB1, ECI1, GSR, EIF3J, IDE, PYCR1, LYPLA1, CBFB, PAIP1, S100A11, PIP4K2A, GSTP1, SRP9, NUTF2, PSMA3, CKB, TPI1, PSMA6, EFHD2, RPL10, NAGK, NEK7, THUMPD1, GBA1, EIF3K, PIP4K2B, RPL11, LHPP, PSMC3, EIF3A, PDE5A, CUL4B, CSNK1A1, ARF5, PMM2, ERI3, CELF1, LDHA, BID, HARS1, YWHAQ, DNPH1, SEC24C, AKT1, RAB14, CUL2, RPS29, GMDS, AARS1, HSD17B4, VIM, STX5, RPL29, GLS, CAPRIN1, DPYSL3, HNRNPH2, ATL3, VTA1, NTMT1, CAPN1, GGH, TRIM25, MAPRE1, HGS, EPN1, SEH1L, AHCYL1, HDGF, MTAP, RASA1, TSG101, COPS5, GSTO1, COPG1, IDH2, GTF2A1, SNW1, PAFAH1B2, ELAVL1, YWHAG, VPS29, S100A6, NXF1, RANBP1, EEA1, NEDD4, VDAC1, GPX1, HMGB1, SNRPE, GORASP2, CASP8, TCEA1, SNX1, VAT1L, LARS1, DLD, FABP5, CAD, ARHGDIA, DYNLL2, EPRS1, RBBP9, GOT1, EIF4A3, PHPT1, TALDO1, FTL, PDLIM5, BTF3, BIN1, BLMH, SCARB2, EIF1AX, ACTN4, SNRPD2, PDCD5, CUTA, RPS15A, FARSB, DCUN1D1, RPS6, FARSA, FTO, NPM1, ADPRS, ACAT1, EML1, U2AF2, UMPS, UGP2, AHCY, DNPEP, CUL5, LYPLA2, PGM1, ANXA2, SRP72, GBP1, PSMC1, PTK2, RPS5, RPS15, EIF4E, HSPA8, SKP1, GYG1, GSTM3, CSNK2A2, LGALS3, PSMD12, NMT1, SNRNP200, SNRPB2, IGBP1, PSMD13, SEC24D, PRKAA1, SRPK2, NONO, HNRNPM, PITPNA, RPL9, PHGDH, PSMD3, DRAP1, TKT, GPX4, TNPO1, GMPS, PCNA, PYCARD, SERPINE2, IDH1, NT5C2, PRKRA, FLNA, MCTS1, MAP2K1, CTNNA1, TFRC, TXN, NUDT5, PSMD2, RPL18A, S100A4, PACSIN2, CAPG, XPO5, TARS1, ATIC, CBR1, SRP14, MDH2, KHSRP, TAGLN2, CRTC2, ELP1, YAP1, SSB, RPSA, PC, PPIH, PAICS, SEC23A, ADRM1, BCAT1, RPL35A, POFUT1, SPR, PPP5C, IKBKG, GLUD1, LGMN, ACAT2, LMO7, ACAA2, HNRNPD, KPNB1, RRAGC, PLAA, AGFG1, RAD23A, RPS24, EEF1G, RHOA, HMOX2, CHD4, YWHAH, SERPINB5, OSTF1, DCK, PRPSAP1, DPYSL2, MTHFS, CAPN2, LSM4, NUCLEOLIN, PSME1, RPS3, SPTBN1, PDIA3, KARS1, POLR2H, ALDOA, EIF3H, TRAPPC3, PPME1, AKR1B1, GLO1, DPP7, STK24, RUVBL2, GSTM2, TARDBP, ACBD6, NUP85, PRCP, SUB1, PSMC4, NSFL1C, VASP, DDX39B, RALA, RAB21, RPS4X, UBE2K, RTF1, RACK1, G6PD, FKBP2, CLIC1, CMPK1, KIF2A, KIF5B, PDHB, UFD1, PDCD10, SERPINB2, AK2, PCBP1, CASP1, PRPF31, TOM1, METAP2, GALK1, NUP107, BLVRB, ME1, DNAJC3, SMAD4, FKBP1A, COTL1, YWHAE, EIF4A1, CALR, AHSA1, HAGH, LANCL1, PRKAG1, PFKP, AIP, CRKL, SGTA, PSMD1, VTI1B, PSMA2, BROX, PPP3CA, TRIP10, SCP2, ARSB, UBE2Z, ETFB, S100A10, SRP68, FASN, PSAT1, SH3KBP1, RECQL, LRRFIP1, EIF2S1, VPS26A, SART3, NT5C, MASP1, GSTK1, ACACA, RAE1, POLR2B, SPTAN1, SRM, MAT2A, RUVBL1, GPS1, TXNDC12, NUP93, SNX9, BRK1, IMPDH2, ILK, GSPT1, NAMPT, ARHGAP1, SRSF1, YARS1, STK4, BDH2, PSMD8, CTSK, BPNT1, HSP90AA1, SNX5, PPIL1, AAK1, ASL, GNPNAT1, ASS1, SERPINB1, HINT1, CRABP2, DUT, SRPRA, EIF2B1, DNM1, NMT2, SORD, COL1A1, PA2G4, OXCT1, HADH, PPP1CA, ATXN3, ANXA1, RPAP3, EEF1D, PEA15, PTPN12, PRMT3, ZRANB2, PPIL3, CSNK2B, PSMC5, BCAP29, GUSB, PRKDC, ENAH, UBA5, TRAF2, MAPK9, ECHS1, HEBP2, MME, ADH5, HSPD1, PSMD14, XRCC5, HSBP1, UBE2N, RAB7A, RRM1, GALNS, USP7, LCMT1, SNRPD3, DPP4, PTBP1, UBE4B, TBCC, EEF2K, PSMB7, M6PR, NAE1, RAN, COL3A1, FH, MAP2K4, KPNA6, SBDS, ARL8B, IFIT1, AP2B1, GART, ANXA4, GRB2, HLA-A, RAB6A, RPS2, MAPK14, USP15, LTA4H, PAPSS1, UBA2, FGF2, G3BP1, UPF1, RARS1, SEPHS1, SORBS3, PPP2R1A, CNDP2, CFL1, STIP1, EEF1B2, CBX5, NARS1, FNBP1, EIF3L, SPARC, TSNAX, LDHB, PKM, PGK1, EIF3F, CLIC4, XPO1, TXNDC17, GFPT1, ACOT7, SGSH, P4HA1, AASDHPPT, DCTN6, PDGFRB, CAP1, COBLL1, RNH1, KPNA4, PPCS, LMOD1, PEBP1, GPI, GLOD4, PSMB4, HEXB, PSMD4, RAB5B, IQGAP1, P4HB, RPA2, ALDH7A1, FADD, SUMF2, PRDX6, PPIB, BSG, RRM2B, PRDX1, PEX5, DPP3, EIF2AK2, PSMB1, VCP, MSN, CHMP4B, ANK1, ACLY, UBA3, LMNA, PRMT5, TBK1, ALDOC, NUDC, PSMD7, NCKAP1, RAC1, PSMA7, EIF3G, LACTB2, POFUT2, AHCYL2, STAM2, STAT6, SRI, NAGLU, HDLBP, PTPN9, UCHL1, MANF, BPGM, PSMB5, ACO1, SKIC8, PRKCA, C11orf68, GALE, COPS2, ARSA, PDCD6, NFKB2, FHL2, XRCC6, GFUS, ADSS2
Column: pnas.1819851116.sd03.xlsx-MobiDB-Gene_Names

Genes (626): SRP14, ALDH1A1, RPS4X, ACTBL2, EIF3B, AP2M1, TALDO1, PSMD6, RPL14, FLNA, RPS18, G6PD, SHMT2, DDX39B, RACK1, ABCF2, GSTM2, COL5A2, QNG1, RPL32, RARS1, LDHA, NAE1, ARL1, CARS1, FLII, MYOF, ASL, SEPHS1, UBLCP1, RAB21, NEDD4, SAR1A, DNAJA1, SAE1, LARS1, AHCY, BLVRA, YWHAZ, AARS1, SMS, DDX1, SERPINB8, PLS3, DERA, PDHA1, MAPK14, TLN1, FKBP2, GALNS, GRHPR, HNRNPH3, THOP1, LONP1, EIF4A1, RTCA, ILF3, GMPS, PNP, TPP2, IARS1, YWHAG, CAVIN1, PGM2, LDHB, SNX6, CAP1, RBBP9, APIP, ADRM1, PTPA, IMPDH2, SCRN1, GSTO1, SRM, HAGH, NCK1, PFKFB3, ERI3, RUVBL2, GANAB, SCRN2, MINPP1, NTMT1, ROCK2, MIF4GD, FKBP9, PRKAR1A, BLOC1S6, PAFAH1B1, CLIC4, HEXA, ALDOC, WARS1, IDH1, UBE2Z, NUTF2, POFUT2, SH3BGRL3, ATIC, EHD3, PRDX5, STAT1, GSKIP, RPL10A, SLC25A3, NAGK, ANXA2, HSPD1, CAPZB, PTPN11, TAGLN, CASP3, PSMA4, NT5DC1, DPYSL2, PSMB7, ALDH9A1, HYOU1, STOM, ACTR2, PCOLCE, UBE2I, PDLIM1, RAC1, PSMB8, ARPC4, PDIA4, LRP1, CTNNA1, PDLIM4, MYLK, PHGDH, AKR1B1, GRK2, CKB, NME1, STAT6, PPP5C, PPP1CB, HADHB, TARS1, ATP6V1E1, ATL3, PSMD10, RPL30, LRRC47, AHSA1, PMM2, HDAC1, FLNB, ATP5PD, BIN1, POGLUT3, CNN1, GAPDH, ACOT7, IGF2BP2, FBXO22, HPRT1, EIF4G2, PITPNA, PSAT1, FCHSD2, PSMD8, ACAP2, DYNLL1, PRDX1, PTPN13, UBA2, PSMB1, CUL4A, RABGEF1, DPYSL3, KARS1, NAA15, CAPN1, CCT7, LTA4H, REXO2, COPS5, ACTN1, SERPINB2, APRT, DNM2, PSMA7, USP14, MYO1E, GDI1, DNAJA2, MON2, CRABP2, AP3D1, COPE, RPL21, COMMD9, FUCA1, VPS35, PSME2, TKT, ARPC3, ACTR1A, FUBP1, SERPINB6, TAX1BP3, ACO1, VCL, PKM, PSMA5, PGD, CYB5R2, CMPK1, AHCYL1, DCP1A, OR1M1, AKR1A1, DRAP1, EIF3K, ITGB1, ATXN10, HINT1, ENO2, ARPC2, PSMB2, XRN2, CNDP2, PUS7, UNC119B, CASP1, RPL3, ANKFY1, DDX17, UBR4, MEAK7, SF3B3, ATP6V1A, KPNA6, PPME1, RNPEP, UBA6, PFN2, ARHGAP1, CCT5, COL6A3, PSMB5, AK3, GORASP2, ADPRS, PLOD1, PSMA6, CUL2, RPSA, SUMF2, CSNK2B, DYNLRB1, DDX6, EIF5B, VPS26A, DRG2, NAGA, COPG1, TXNRD1, BLVRB, XRCC6, BLMH, HSP90B1, EXOC8, SPTAN1, ATP5F1A, LMNA, QTRT1, ARHGDIA, OLA1, NAA10, STAT2, DARS1, FASN, NFKB1, GOT2, HSP90AA1, MRC2, PRCP, MYG1, SNX9, ARHGEF1, P4HB, HSP90AB1, CALR, FKBP7, ANXA4, TMED10, HGS, TWF1, EIF2B2, MTHFD1, ALDH1L2, RPS6, ACTR1B, DHX15, MCM2, CAPZA1, EEF2, PSMB9, HNRNPD, UAP1, BDH2, COL12A1, CAP2, TUBAL3, HNRNPU, HSPA5, USO1, RPS17, EHD1, STXBP3, UGP2, CAD, UGGT1, ADSL, SH3GL1, METAP2, CCT3, MSN, LAP3, SORD, CYB5R3, NQO1, IDUA, PSMD11, MME, CCT2, UBA1, NT5C, SRI, TNS3, DCUN1D1, HSPH1, LGALS1, PLEC, CAPN2, NEMF, AMPD2, ANXA1, EPN1, CBR1, HSPA4, CASP4, PFKP, COL1A2, HDDC2, MYH10, PPIB, FKBP1A, RAB7A, PSMC3, HSPA8, GLUD1, MIF, AP2A1, HP1BP3, AP3M1, THUMPD1, DYNC1H1, POLR2E, PLIN3, SERPINB1, IPO7, ANPEP, UCHL1, ARFGEF1, HADH, CCT6A, ASMTL, MACF1, LUC7L3, ACADVL, PGK1, ANXA5, TPI1, YWHAQ, CAMK2D, PAPSS2, TPMT, VAPB, CHMP2B, IDH2, CLTC, UGDH, XPO1, PGM1, PSMA1, CPNE3, NANS, STXBP1, IGF2R, KRAS, PFN1, AP2A2, APEH, PDIA3, YWHAE, POFUT1, GMPR2, COPA, PPP2R1A, STX12, LSM4, DPCD, NARS1, ACLY, NAA50, ANXA6, AACS, M6PR, PFDN1, TAGLN2, FH, ARHGAP35, HSPBP1, EIF2B3, HNRNPUL1, BAD, CSE1L, BCAT1, PRTFDC1, GART, SNX18, PTK7, ADH5, PSMC6, TMED2, EPRS1, RANBP3, HK1, CELF1, RAD23A, PLPBP, GPX1, ADSS2, ZPR1, BTF3, ACP1, PFKL, COL1A1, IQGAP1, GSTP1, CAB39, CUL1, ALDH7A1, PSMD2, CNN2, PSMD14, PHPT1, SRSF6, VCP, TPT1, HDAC2, SYNCRIP, FTO, BPGM, INF2, EIF3A, TSLIG3A, GSR, SRGAP2, PSMB4, PARP1, RALA, MAN2B1, NCKAP1, S100A4, UROD, PCK2, VPS37B, PEBP1, RAB14, SPTBN1, COLGALT1, RPL31, LMAN2, PURA, MYH9, FAH, RPL27, FKBP3, DDAH1, MTHFS, PARK7, ARF5, CEMIP, PTGR1, PCMT1, SSB, METAP1, EIF3G, PRKACA, RPL4, AP3B1, PYGL, AKR7A2, AIMP2, PSMC4, TCP1, FKBP10, ARF4, AP1G1, GBP1, HSPA2, NIT2, ADK, PSMA3, PPIH, NUDC, VBP1, PACSIN2, RABL6, CPNE1, XPNPEP1, GMDS, AK2, FLNC, RPL5, EIF2S1, ARL8B, PCNA, MTAP, SNRPB2, CAPZA2, NFKB2, DCTN6, CUL3, ECH1, AP2S1, SUCLG2, TMEM263, PDCD6IP, AP2B1, PREP, PYGB, H6PD, PRDX6, MFGE8, GLO1, MYL12A, GID8, IAH1, PFAS, TXNL1, SEC24D, HARS1, TXNDC12, MDH2, YWHAH, PRMT5, RRM1, ACAT1, ADI1, IDE, SERPINH1, PITPNB, VAT1, ACTN4, PTK2, GBA1, SASH1, HUWE1, COPB1, EZR, PAICS, ACP2, NMT1, CHORDC1, RO60, EEF1D, NMI, NPEPL1, RPS3, GDI2, PSMB3, DCTD, RPL35A, GALK1, SRSF1, ENO1, GSS, STK10, GMFB, PRNP, CAT, MYO1C, GSPT1, ENAH, RTCB, ALAD, UTRN, TXNDC5, UAP1L1, DLD, FN3KRP, DCTN1, PDXK, SMNDC1, KPNA2, VARS1, MDH1, AASDHPPT, ARCN1, USP4, MPI, FKBP14, GLRX3, SNRNP70, SLK, CCT8, MAT2B, PSMB6, ILK, ANXA7, HSPA9, MAPK1, FKBP4, NUDT21, GPI, RPL9, PSMD1, SEC23A
Column: pnas.1819851116.sd03.xlsx-Pfam-Gene_Names

Paper: PMC6442572 (part 2 of 2)
